Paper: PMC11662842
Source: Rummagene, which extracts columns of genes from supplementary tables. Genes are given as human symbols even where the study used another organism, and not in the table's order.

Column: 41065_2024_Article_357.nxml-Table_1-Gene_Symbol
Genes (15): CALM1, CDH13, CDR2L, CLEC3A, FOLH1, KBTBD8, NR3C1, OBI1, PGLYRP4, PPP6R3, SLC46A3, TMEM41B, TPP2, USP53, WDR36

Column: 41065_2024_357_MOESM1_ESM.docx-0-Gene_Symbol; 41065_2024_357_MOESM2_ESM.docx-0-Gene_Symbol
Genes (37): AOC3, APLP2, ARHGAP36, ARL4C, CALM1, CD8A, CDH13, CDR2L, CLEC3A, CNGA3, DGKE, EPAS1, ETV1, FOLH1, HAO1, HIF1A, IFT57, JPH1, KBTBD8, KIF3A, KPNA4, LIFR, NR3C1, OBI1, PGLYRP4, PPP6R3, PRRG1, SLC46A3, TMED7-TICAM2, TMEM41B, TPD52L2, TPP2, UNC79, USP53, VDAC1, WDR36, YTHDF1
